Paper: PMC12123037 (part 1 of 3)
Gene lists read by software from the paper's tables and supplementary files (Rummagene). Names were converted to human gene symbols, whatever the organism studied; row order is not kept.

Column: 41467_2025_60144_MOESM2_ESM.xlsx-DMSO-1_Proteins-Gene_name
Genes (1956): SGTA, RNASEH2C, PLIN3, LDHB, CALD1, CSTB, MCL1, RAB14, UCHL3, OGA, TRMT112, KPNA6, SND1, HK2, PSMC4, POLR3A, PMPCA, VDAC2, UBE2L3, RTRAF, CRKL, HNRNPR, GNL1, MTAP, RAB5A, HSPD1, UCK2, PIN4, BTF3L4, GBA1, OXA1L, RPL19, PDLIM1, SERPINH1, TMX4, MARCKS, RAB40C, PGD, CCDC124, TKT, AKT1, UAP1, IDE, SERBP1, RPS2, RPL26, NAA10, NCAPG, EXOSC3, TMEM43, HSPE1, NT5C2, OXSM, RPL15, ACADM, PDE12, TUBA1A, EIF2S2, HNRNPH2, ATIC, PSMD7, PSPC1, IRS4, ELOC, ARHGAP1, H1-3, SEPTIN9, MTREX, CYRIB, CMBL, GSTO1, TUBB4A, HNRNPA2B1, XPO4, MSH2, VTN, RALA, TK1, BCLAF1, COX4I1, HTRA2, SRPRB, ACAT2, USP10, ILKAP, FKBP4, PGAM5, EDC3, NSF, MAGEB2, RPS23, ARF4, TOMM22, PTMA, ECPAS, APRT, DTYMK, TRMT1, RPS21, BPIFA3, SCFD1, DDX21, FKBP1A, TXNDC5, CD81, TSPO, HMGCS1, TOMM34, RPLP1, GATD1, ARL3, OPA1, RAB6A, ADSL, MRE11, LETM1, YWHAQ, PIGS, HADHA, PABPC4, PLCH1, MTDH, RPL32, OSBPL9, FTO, IDI1, PPIF, RPE, H2BC18, MAPK14, DCTN4, AP2A1, TBC1D15, DLAT, NDUFV2, SRRT, RNASEH2A, PUS1, PYGB, ATP5F1D, CACYBP, DIABLO, PDIA6, TNPO3, FAF2, PPM1F, TPD52L2, POLE3, NRAS, DDX42, RPL23A, AHCY, CPT2, CA8, PFN2, CSTF2, DNAJC9, CTNNA1, PEPD, NDUFA10, TST, HPRT1, ITIH4, PIN1, EEF1A2, ACTR1A, EIF1B, TRIM4, APOOL, NIPSNAP1, XPOT, SBDS, DOHH, KPNA4, CFAP298, PSMC6, CDC42, ASNS, MAIP1, TOPORS, TUBB2A, CAPZA1, MCTS1, DRC7, NUP50, TMEM33, TBCA, EIF3F, LMNB1, SIN3A, PPA1, SPTBN5, RIDA, GTF3C1, MAPRE2, GGA1, UBQLN2, SMS, BZW1, HSP90B1, ANXA4, CHTOP, MT-ATP6, LZIC, VPS45, COPS8, PPIE, CSNK2A1, GINS4, GFM1, PFDN1, THUMPD1, HMCN1, RPL9, KHDRBS1, CANX, SF3B2, ATG4B, ENO2, RPL5, HMGN5, MYG1, GEMIN2, PSMC2, SNRPG, PLPBP, ISOC1, GNL3, PTBP1, DDX5, DYNLL2, MCMBP, ALDH9A1, IFT25, PPM1G, RPL4, HSPA5, RPL14, UCHL5, HSPA1A, CHCHD3, PPIC, STX12, TPI1, PAFAH1B3, MRPS22, EIF2B4, DCUN1D1, SCRIB, MRPL13, GTF2I, RRM1, TSLIG1, ANXA1, KPNB1, USP9Y, ATP6V0D1, SEMA4B, PEX14, DBNL, ACTR10, PGK1, FAM3C, LRRC40, VTA1, ALDH1B1, SUMF2, SEC22B, TIAL1, BAX, LIPA, HSP90AB1, GCLC, PGM2, IARS2, RPS9, FASN, OXSR1, G6PD, TMEM97, NIT2, EIF2B3, XPO6, DOP1B, GC, MAP1B, PNP, HYOU1, RBM3, LARS2, TPR, BOLA2, DHX30, ABHD14B, LYAR, ACAA1, SLC25A1, SF3A1, DNAJB11, SDHB, TACO1, UGDH, MOB4, SF3B4, SLC25A5, SSR1, MRPL4, LONP1, CCDC6, UBE2T, MSH6, PRIM2, SERPINB1, HNRNPUL2, ATG3, BID, EEF2, ANXA7, KIFBP, CTTN, PGM1, CPSF7, VPS29, ACOT13, RIMOC1, TUBAL3, EIF4E, GET4, IARS1, MRPL18, IMPA1, SEC23IP, CARS1, STAT1, NSDHL, WBP2, PA2G4, GNS, PRDX2, DLD, NAXE, EIF3H, STRAP, PSMB4, DPM1, GLUD1, CCNB1, NDRG3, WDR77, DEK, FKBP2, HNRNPAB, PFKP, CISD2, PCBP3, TACC3, ACAD9, XRCC5, CSNK2A2, HNRNPH3, SNRPD2, ATP1B3, TMOD3, TRIM46, AK3, XPNPEP3, LMAN1, TPD52, CCT4, SUPT16H, PMPCB, DHX38, PSAT1, GSR, REEP5, RPL36, EFTUD2, PGRMC2, OGFOD1, SOD2, IPO11, CFL1, PIGK, HBA1, TSN, MMS19, ACTA1, CUL1, DENR, HPF1, PSMD2, PSMD3, CUL4B, DPYSL2, PLD3, AK1, STOML2, RAB5B, EEF1A1, EIF4G3, LSM8, HEBP2, PRDX5, HAT1, NDUFA9, FASTKD4, RTCB, FAM114A2, DYNC1H1, SEC31A, EXOSC2, DARS2, NME2, PSMG1, TRMT6, TARDBP, OCIAD1, SLC25A6, PPP2R2A, CALU, SCRN3, HDLBP, RPS10, IPO5, EIF3C, FN3KRP, YWHAZ, CLIC1, PSMA3, ARMC1, CPOX, GGCT, DHX15, METTL13, AKR1B1, NAPA, TCEA1, SHMT1, CDK1, VAMP3, USP14, MORF4L2, ILF2, RAP1B, UROD, AK4, CCT8, VPS26A, GEMIN5, DNPH1, SUB1, GNPNAT1, ATP5F1C, PSMD10, EIF4B, RAB35, MDH1, RPSA, SF3A2, RPL17, GLRX3, DPH5, IFT57, MYBBP1A, GRHPR, RPL8, SNX6, LTF, CCT7, ACLY, SNX12, TFRC, SF3B3, POLR2D, CARHSP1, PPID, EIF2B1, NUCLEOLIN, CRK, ACTR3, PSPH, PPP1R8, LAMTOR3, ZYX, SEC13, UBE2I, MYL6, PYGL, YBX3, DNAH17, EIF3K, PSME1, FKBP3, NSFL1C, BKGD, IDH3A, PRDX3, RPS4X, UBA2, FAHD1, AFG3L2, DNAAF5, POLR2G, GSTP1, NARS1, RRP1B, LTA4H, KPNA7, RRP1, PTCD3, DNAJB1, CKAP4, SH3GLB1, CELF1, HDAC1, HMGB2, CAPN1, PCBP2, NUBPL, NDUFA13, PSMB6, STX7, NDUFAF4, SLC25A12, TBC1D4, MRPS17, ENO3, SUGT1, OSBP, STUB1, C3, EIF3I, YWHAH, CCAR1, EIF5, AFM, RANGAP1, NAA30, LDHAL6B, SARS1, MRPL38, TPM3, CNOT7, SNW1, HMOX1, CAB39L, VIPAS39, TFG, TCERG1, PSMD6, SPTAN1, SCCPDH, DARS1, METAP2, RPL37A, MOCS2, MRPS27, ADGRL2, RAP2B, AASDHPPT, BYSL, SAMHD1, NASP, RPN1, XRCC6, MRI1, HMGB1, NHERF1, NT5DC2, PM20D2, FNTA, SYNCRIP, ACO1, SIGMAR1, NUTF2, TMED1, EIF3E, TWF2, SEPTIN11, SORD, RFC3, LYPLA1, EIF1, PDCD6, PFKFB4, EPB41, HDGF, RPS25, RAB5C, OSTC, TMCO1, ME2, TUBB6, XPO5, TUBB2B, RACK1, P3H1, GALNT2, PRPS1, GSTM2, RPRD1B, SEMA4F, AKT1S1, SMARCA5, GDI1, IMPDH2, LARS1, PELO, GLRX5, EDF1, ANXA11, CBS, UBE2J1, JPT1, PPME1, GLOD4, JAGN1, BAG5, REEP6, FADD, G3BP1, PDIA3, PDS5A, CRYZ, PRPF39, ENAH, CYP51A1, AIMP1, MAPRE1, TRMT10C, EIF4EBP1, MRPS14, TCP1, NAMPT, YWHAE, SRSF3, CTBP1, BTF3, CDV3, DCTN1, VDAC1, TBCB, SEC24C, HINT2, IQGAP1, SLC4A1AP, VPS25, PSMF1, MAP2K5, TTLL12, GTF2B, COPA, PFDN5, NUDC, NAP1L4, PPM1B, BPHL, RBBP7, CTSC, MBD3, PMM2, SUMO2, HNRNPC, RUVBL2, DPCD, MICALL1, GNB1, CKAP5, IDH2, NUP62, TF, H3C1, DCPH1, GPI, MTA2, RBMX, VTI1A, DHPS, CDC37, FAM186A, YRDC, QKI, RRM2B, SMAP1, MRPL37, CAP1, CMPK1, DCAKD, KRTCAP2, ZNRD2, MGST3, GOT1, ORC2, BCAT1, EIF2B2, NUBP2, ACBD3, UNC45A, WDR1, HMGB3, SNX4, F2, GATAD2A, PPP6R3, YARS1, RBM42, RNH1, A1BG, RAB10, UBAC1, SCPEP1, NDUFS8, AARS1, NDRG1, PHB2, PFN1, SMARCB1, PPP3CB, UBA3, AGL, NUP43, ALDH7A1, ADPRS, CSRP2, PIP4K2A, SRP72, PSIP1, DNAJC7, SRP9, MRPL17, YES1, RPS6, DCP1A, SEPTIN2, TRIM28, TIPRL, ENO1, BRWD3, CTNNBL1, MOB1A, CAMK2D, ENPP1, HEXB, PABPN1, ATP5PO, COG2, CTSD, CAB39, STK38, HDHD2, TUBB3, IGF2BP2, TLE1, TRA2B, SNCA, NUDCD2, GPD2, RBAK, DDB1, DNPEP, ITIH2, PSMA7, QARS1, RFC2, PRORP, KYAT3, PLBD2, HDHD5, GINS2, EWSR1, TIMM13, WARS1, NMT1, RBM12, RPS29, HADHB, HSPH1, RAD23A, PSME3, AGPS, TARS2, GART, AGK, PCYT1A, DNM1L, ATP5MF, SF3B6, GNAQ, CHAF1B, GALK1, MAP2K1, FLAD1, HSPA14, DBN1, UCHL1, SUCLG1, RPS20, DDT, CYB5A, RAVER1, DRAP1, TMED9, RPS17, SNX2, ALDH16A1, PXMP2, PBK, RAB1A, COTL1, EIF4G2, POLDIP3, TYMS, NAA16, CAPZB, PTMS, SF3A3, EXOSC10, ABHD10, EEF1B2, PPA2, HDDC2, RPS18, DRG2, AHCYL2, RAPGEF6, ITIH3, EIF6, RPA2, PSMG2, RPS15, TBCK, HMGCL, NUDT5, RPS3A, CSNK1E, PPP1CB, TSR2, CAMK1, IPO9, RPS7, DDX1, PCNP, TAB1, LARP1, MAPK3, HARS1, CIAPIN1, CLTC, SKP1, SCP2, PPIL1, TTC38, CNDP2, ZNF428, CDC5L, GIPC1, EIF2S3, MIF, SLIRP, EIF3A, FKBP7, CAST, CDK5RAP3, GSS, SIRT3, RPS6KA3, CPSF3, RPA1, SNU13, NOSIP, RDH11, DRG1, UMPS, BAG6, COX5A, BZW2, COPRS, FEN1, CYCS, UBE2A, CHMP4B, MBNL1, SPCS3, MGAT2, MRPS5, PLS3, KPNA2, AK6, MDH2, SRPK1, GABARAPL2, CALM1, ERLIN2, NTMT1, NUCB2, ARMCX3, SFXN1, APPL1, PUF60, RAB11B, MRPS35, SPART, TSPAN6, ESYT1, RPS3, GCSH, EXOSC4, CYB5B, PDHA1, TSNAX, SRP68, SERPINF2, CAPRIN1, UBE2O, UBE2E2, ECH1, PRIM1, MAT2B, PEX19, TOP2A, MTMR14, CDK2, IGF2BP1, UBA1, HNRNPA0, PSMD14, MPI, TSR1, ACAP2, PSMB7, MARS1, NQO2, GLUL, RPL27, COMT, SET, MAT2A, VCL, ZNF207, CDK6, XRN2, PPP5C, PSMB5, RPLP0, EEF1G, NCSTN, ATP5F1B, ST13, STK25, ANP32E, COPS4, HEBP1, ISOC2, RPL36AL, PCYOX1L, GDI2, SSRP1, ALDH5A1, NOP58, SDF2L1, RETSAT, MAP4, PRKACA, ATP5PB, RPL31, FABP5, PRKAR2A, TTC1, MRPL9, UBE2V2, RPS27, LIN7A, TXNDC17, OTUB1, EIF4A1, SCARB1, SERPINA7, UFD1, LAMP2, EIF5A, PRPF19, PPP1R10, PSMD4, SAR1A, NDUFS1, HINT1, PFDN2, PRDX6, NDE1, CHMP2B, PLOD3, STIP1, ACTN1, PELP1, TPT1, U2AF1, CTPS1, TTC4, GPKOW, TOR1AIP1, ALDH18A1, TNPO1, PDXK, ERH, DDOST, SAE1, GLS, PRKAR1A, TOMM70, IPO7, OXCT1, FTH1, NUDT21, CCAR2, QDPR, THOC2, MYDGF, ENOPH1, CKB, RPL11, SNX5, CSNK2B, RPL12, COPS5, UGGT1, HYPK, EPHX1, ACTN4, MAP2K2, PAK2, NCAPD2, PSMB2, PIR, CETN2, SMC3, PRPF40A, IMMT, RBM10, SH3BGRL, SFPQ, GLB1, DDX39A, PRXL2A, VARS1, APOE, MRPS25, CCT3, NPEPPS, ATXN10, ATP2A2, PPP1R7, XPO1, GNAS, PDCD2L, LSM7, MAGED2, IAH1, ALDH2, UBE2V1, LSM4, PITPNB, PGAM1, TOMM40, TUBA1C, SNRPD1, HIBCH, DUSP3, ALDH3A2, OAT, H2AC20, PGLS, UBE2K, POLR2H, MCCC2, BCL2L13, CBLN4, STK3, ACTG1, ATP5PD, DDX3X, TPM4, CTH, ETFB, ATP6V1B2, SPTLC2, UBE2C, BCCIP, PLS1, DBI, SDHA, LMAN2, HSPA4L, SPIN1, GSTM3, SERPINC1, PFAS, SNRPE, RPS8, PMVK, YBX1, EARS2, KRABD5, HNRNPA3, ZPR1, AIMP2, DPP3, NOC4L, MARCKSL1, STRBP, SAAL1, SCRN1, FLNA, PBDC1, PHAX, CAT, MRPL15, RTN3, LAP3, GSK3A, EEF1D, UQCRC2, CLYBL, PAFAH1B1, MRPS9, ISYNA1, LYPLAL1, BABAM2, XPNPEP1, TSLIG3A, CKMT1A, SUCLG2, DIAPH1, RPL7, USP15, LPCAT1, PPP3R1, THOP1, GSTZ1, RPL18A, SETX, C1QBP, PDHB, ALYREF, JMJD6, PSMC3, MTPN, CALR, TIMM44, DCTN5, OGDH, CBX3, CSK, RUVBL1, PPT1, ALB, DYNLT1, IFIT5, HSPA8, PSMC1, DNAJA1, EIF3B, RPS16, HDDC3, IFT27, DTD1, FAM50A, GNB2, RPL28, AP2B1, ITPA, ADK, EMC2, PAFAH1B2, TRNT1, PDCD6IP, RIOK1, RPL27A, KIF11, TUBB, SSBP1, LACTB2, TMSB10, DNAJC8, MRPL2, DLST, RPS15A, COPS2, NRDC, BCAP31, RARS1, ADRM1, MRPL44, MCM7, AP1G1, ILF3, LSM5, SNRPA1, PAICS, TXN2, MRPL12, DCC, MRPS18B, ALDOA, STK38L, NAA50, CNN2, RBM39, ILDR1, HBD, HSDL2, PARP1, AP1B1, ZC3HAV1L, RBP4, OSGEP, SF1, GLO1, PHB1, GLA, TIMCC, DPYSL5, PGP, EZR, NUDT1, STXBP3, PSMA5, AFP, PSMB3, QRICH1, ACTB, HLA-C, SCYL2, LUM, IRF2BP1, HIBADH, RPL22L1, AIP, DFFA, PRKDC, MAGOHB, AAR2, LCMT1, AKR1A1, COL1A1, GPX4, EPS15L1, HECTD1, HNRNPDL, PSMA6, SNRPB, RPS12, IL18R1, FTL, TMED2, SCAMP3, ATP6AP1, DAZAP1, PHGDH, CTNND1, MTCH2, AHSA1, GNA13, PREP, GID8, RPS26, ERP29, LSM1, NCBP1, PNPT1, PPP1CC, PTPMT1, FAHD2A, CCDC51, LARP7, RPL22, ARL8B, ANXA2, G3BP2, PRKCSH, HERC6, FBXO22, A2M, TIMM50, ALDH1L2, ETF1, RANBP3, MCM3, PRRC1, SHMT2, RPS27A, LRRC47, SERPINB6, TUFM, UBXN1, FKBP8, RPL18, PDCL3, PPIB, SLC3A2, IBA57, FKBP5, MANF, EIF3M, NELFCD, RHOA, NIF3L1, PCNA, USP5, PRDX1, SPCS2, METAP1, VAPA, DNAJA3, IPO8, RPLP2, NUP93, COASY, LRPPRC, HTATSF1, COPS7B, ABCC10, PARK7, TBCD, RAB7A, DCTPP1, PICALM, VPS33A, PSMD9, EDC4, CNN3, CLNS1A, MRPL39, XPO7, CTNNB1, COPS3, UBFD1, PCK2, ECHS1, PSME2, RPS11, GOT2, ARF3, GRWD1, DNMT1, PPP1CA, COMMD9, ART4, SHPK, DNAJA2, HNRNPU, HNRNPA1, CPNE3, GRSF1, TOMM20, RANBP6, CLTA, EIF1AX, RPL30, BPNT1, EPRS1, DCUN1D5, CASP7, HNRNPL, DNM2, DHRS7, SLC25A4, RBBP4, EIF4H, ARL2, MACROD1, CCT6A, CLUH, PPP4R3A, NUCKS1, HNRNPM, CSE1L, EIF3L, NXN, GLMN, TRIM25, HSPA4, FDXR, AARS2, METTL1, RAC1, PPP2CB, RPL10, GAPDH, HK1, SEC61B, UBA6, MAP3K7, SRSF12, CBR1, PUS7, TMEM70, ACSL4, TRIP13, RPL34, SRM, ARPC2, RAP1GDS1, P4HA1, SRI, GTPBP4, NUDT2, SLC1A5, RPN2, YWHAG, UBLCP1, PYCR2, NPM3, ANP32A, MSN, NELFB, UBAP2L, RPS28, VCP, PCBP1, ERP44, COL6A1, PHF5A, CCT2, TSFM, EMC4, SEPTIN7, CIAO1, TOLLIP, CKS2, QNG1, GINS3, PDCD4, SOD1, NME1, PSMA2, CAPN2, HSPBP1, AK2, TRAPPC3, MATR3, EIF3D, SSR4, YARS2, HNRNPUL1, FUBP3, MTX2, ZW10, ROCK1, RAB15, MYL12B, CLPP, MCM4, CDC123, PSMD8, PDIA4, COPZ1, CYB5R3, FHL1, MTHFD1, ATP6V1G2, HDAC2, ECHDC1, HMBS, ADI1, CHORDC1, ARF5, ABCF1, DDAH1, PSMD12, CAND2, RWDD1, RPL23, RDX, CLIC4, RPS24, EEF1E1, RPL29, TMED10, LSM14A, ACO2, ANXA6, MRPL47, ALDOC, POGLUT3, AKAP8L, DDX46, LAMP1, AP2A2, RNASEH2B, POR, ACTR2, ANKFY1, PDCD2, SH3GL1, YTHDF2, CAND1, SCO1, MT-CO2, BRAT1, CPNE1, NLN, LSM2, UQCRC1, BSG, TP53, ARHGDIA, MVB12A, NCAPH, SNRPC, GANAB, COPG2, RO60, RPL13A, KARS1, NAA25, STAG1, MCM6, DYNC1I2, DUT, SNRPD3, UBE2S, KLC1, MTHFD1L, RPL10A, HNRNPD, UQCRB, STX18, IVD, NDUFAF2, ORC4, SCARB2, GET3, TIA1, PRPS2, UPF1, PSMD11, SLC7A5, RPL38, RNPEP, ATP5F1A, EDRF1, GFPT1, FAM162A, PRCP, BCAT2, AAMP, MRPS23, LDHA, PTPN1, GPS1, BCO1, CASP6, ETFA, SYAP1, ARPC3, CDK5, APEH, PAIP1, SAP18, CNBP, MRPS34, CSDE1, OTUD6B, IPO4, UBQLN1, ITGB1, UQCRFS1, EXOSC5, WDR64, INTS3, CLINT1, PRPF31, PITRM1, ARHGEF2, HNRNPF, EHD1, USO1, SRPRA, FARSA, HSP90AA1, FIS1, H4C1, ANXA5, PSMA4, OARD1, NPLOC4, PDAP1, RTN4, AP1M1, SLC25A3, RTCA, GSTK1, H1-10, FSCN1, SNAP29, IDH1, SEPHS1, GCLM, CFAP100, AASS, VAT1, EIF3J, HADH, DIS3, RAB9A, ABCE1, DDX39B, HSD17B10, ARPC4, KTN1, UBE2G1, FARSB, CUL3, CUL2, LUC7L, NDUFA5, CREG1, CA2, NACA, FAU, PPIL4, S100A11, MCM5, GSPT2, LARP4, RIC8A, EMD, UFL1, NDUFS2, UBE2D3, DCXR, ANP32B, LRRC59, RPS19, SKIC8, CPVL, CAD, PTPA, TLN1, USP7, PPP2R5D, CDK4, HNRNPH1, APEX1, GBE1, CCT5, MYH10, RRAS2, ARF6, SEC23A, GORASP2, RPL35A, GINS1, GMPS, BROX, ACAT1, ATAD3A, BUB3, PEF1, GMFB, NANS, ABRACL, GLTP, DAP3, BLVRB, THOC3, ARCN1, RANBP1, PYCR1, MTA1, SART3, VIM, FUS, UBE2M, TMPO, RABEP1, RPL35, DHX9, MRPL14, TUBG1, ELAVL1, TRAP1, TKFC, RSU1, SEC11A, RCN1, TAGLN2, FUCA2, EIF4A3, NCDN, DDX6, GAA, BCS1L, NAA15, RBM4, FAH, RAB21, HSPA9, U2AF2, MYH9, GEMIN7, GSN, NT5DC1, EFHD2, GSPT1, PSMC5, TSLIG3B, CRTAP, RPL21, SMC2, ATP6V1A, CDC73, PDCD5, FH, MTHFS, NDUFA8, PSMB1, APOB, TARS1, ERO1A, IDH3B, DNAJA4, PPP2R1A, DDX17, LIG1, RCN2, DDRGK1, AHSG, CHMP3, PTRH2, GMNN, CAPNS1, RAN, CNTNAP4, CIRBP, SUMO1, TRMT61A, CTNNA2, MTOR, VBP1, NSUN2, TXNL1, RPS5, RCC1, WDR82, CS, HSD17B12, SETD3, STAU1, UBQLN4, TXNRD1, NONO, USP39, ESD, CASP3, BLVRA, FKBP10, SARNP, CUL5, UBA5, TXN, SEC61G, ADSS2, EIF3G, RPS14, NAE1, ACOT7, GCN1, OLA1, MTHFD2, SRP14, NAP1L1, CDKN2A, RPP30, PRPSAP1, KIF5B, DDX25, LTV1, SNRNP200, ZRANB2, AKR7A2, SYPL1, GMPR2, MOB2, PRPSAP2, ECI1, RAB2A, LSM3, HEXA, PTGES3, HEATR3, SLC25A24, GMDS, RPL7A, COLGALT1, PGM3, SUCLA2, API5, PCYOX1, SLC25A11, MRPL19, DCTN2, PRMT5, DCPS, ACTR1B, NDUFAB1, SRP54, SRSF1, PPIA, ACP1, COMMD3, KHSRP, COPE, PKM, PPP4C, TUBB4B, FDPS, APOH, SPR, TMED7, GXYLT1, TTI1, NCKAP1, CCDC43, LOXHD1, HSPB1, NTPCR, STMN1, AIFM1, FUBP1, NUCB1, RPL13, TIGAR, LSM12, MAPK1, AKR1E2, UGP2, OPA3, POLD2, PRMT1, CNPY2, ELAC2, RPL24, VDAC3, RAD23B, PTPN11, IMPDH1, RAB1B, PPAT, RPL6, SSB, TAF15, EIF2S1, PSMA1, PSMD13, ATP1A1, ZC3H15, TUBGCP2, UBE2N, NDUFV1, CFDP1, ABCF2, VPS35, MCM2, BDH2, MOGS, NIPSNAP2, PHPT1, CNOT1, TALDO1, EIF2AK2, PABPC1, GRPEL1, EMC3, PDCD10, LOC102724023, CUTA, INTS14, SNRNP70, SMARCC1, GARS1, ARL6IP1, CPSF6, IGF2BP3, TUBA4B, COPG1, EIF4A2, PIH1D1, LUC7L2, BTN2A1, RPL3, SF3B1, CXorf38, PSMD1, EIF4G1, MPST, GTPBP1, HSD17B4, TTYH3, SCAF8, APMAP, ELOB, PRDX4, P4HB, GRB2, MSI2, SERPING1, CYC1, SNRPF, TRIM21, YWHAB, POLR1C, ATP6V1E1, ATP6V1C1, ECI2, HNRNPK, DCTD, EXOSC6, RFK, EPB41L2, COPB1, HCCS, SNRPA, RCC2, NPM1, TXNDC12, DYNC1LI1, PCMT1, COPS6, KPNA3, CCDC47, OSTF1, KCTD12, PZP, RFC5, TPP1, RBM8A, CFL2, TBCE, SDHC, LASP1, TMEM109, CNP, PGRMC1, SLC25A13, PEBP1, TOM1, TMX1, RPS13, ACAA2, BLMH, PITPNA, NDUFS3, HCFC1, TPRKB, EXOSC9

Column: 41467_2025_60144_MOESM2_ESM.xlsx-DMSO-2_Proteins-Gene_name
Genes (1541): CYB5B, TXNL1, NCLN, PRSS3, PRPSAP1, RPP30, CCAR1, BAG6, DRC7, AKAP8L, CUL5, ZNHIT2, TBCE, TACC3, RPN2, PDXDC1, RPS12, CACYBP, PAIP1, CARS1, ANXA11, GCDH, IPO9, LASP1, PRDX2, DNAAF5, EIF3M, NPM1, CAND1, OSBPL9, CLNS1A, MCCC2, HSP90AA1, NXN, PDS5A, TMED2, AFP, RNF114, PTMA, SEMA4F, MDH1, LAMTOR3, DDX1, ANP32E, HNRNPH2, ANXA5, ARPC2, TMED9, PTBP1, HYPK, NCDN, CUL2, TALDO1, RBM22, IRF2BP2, SF3A3, KCTD12, ZP2, BOLA2, ATP5MK, TMEM70, RPS4X, ABCE1, GIGYF2, ITPA, PISD, ST13, ZNF207, NMT2, VIM, TRIM28, SEC61A1, SSB, RNPEP, ETF1, MYBBP1A, BLVRA, LAMP2, GLOD4, NUP133, SF3B6, EIF4B, QARS1, SRP14, CAND2, RPL28, EIF4G3, TXNDC17, RAB3GAP1, MRPL44, OAT, RPS27A, AKR1B1, RPL23A, PSMB2, TTK, RANBP1, RPS2, WDR26, CDK5, PXN, PRKAG1, CAD, AP1G1, PELO, RAB21, RPLP2, TUBA4B, CPOX, NPEPPS, PDLIM5, RNH1, PSMB4, XRCC3, NUP62, NDUFB10, NDUFA12, C1QBP, ANKFY1, EXOC4, CCT5, MGST3, ZRANB2, PTGES3, CHORDC1, SLC25A10, PGP, POLD1, RPS18, OLA1, IRAK1, RCN2, HNRNPL, DNAJA3, UGGT1, DSTN, ANKS6, HNRNPC, SLC25A22, ILK, UBA6, HSPA9, PDLIM7, PSMG1, TSEN34, RAB35, PFDN2, ALYREF, PGRMC2, DDT, PSMD7, NTMT1, ADSS2, GORASP2, HECTD1, KPNB1, GXYLT1, MYH9, ATP5ME, DDX17, TARS2, PPP6C, ATP5PD, RAB3GAP2, HSD17B4, COPB1, ARAF, ACOT9, EIF3B, ALG1, TXNRD1, ACAT1, TLN1, LARS1, ENAH, TCP11L1, TTI1, RPL8, PFKP, BCAT1, ATP6V1H, PSMD2, DIABLO, FAR1, HSPA14, ACP1, TMEM33, HRNR, UBAP2L, COPZ1, PSMD1, SAAL1, MOB1B, RAC3, UQCRFS1, TRIP6, H2BC21, NAP1L1, CALM1, DCXR, ORC5, SEPTIN2, HNRNPU, ERAL1, TARDBP, LRPPRC, MMS19, CNTNAP4, RPL36, PRPS1, AFG3L2, CCT6A, EEF1B2, DDOST, MTHFD1L, LDHA, CNN3, PARK7, IPO5, RPL11, CLIC1, RPS23, GANAB, GATAD2A, RPL14, HSP90B1, ATP5PO, STAT3, NSF, RAB5C, DCTN5, TUBA1C, GATD1, BCL2L13, SEC23IP, ZC3H15, RPL10, FH, TRMT112, SCPEP1, RPL7, LSM12, RUVBL1, MYDGF, TUBG1, RPL24, EZR, CDC7, UNC45A, EEF1D, PUF60, PKM, PSMB3, PIGS, ACTR1A, GINS3, RPS17, CUL4B, TARS3, PSMC6, TARS1, GLUL, COPG2, DHCR7, NUP93, SESN2, SNRPG, NARS1, HNRNPA2B1, ACAA2, ROCK1, TBC1D5, ATAD3B, PGD, AHCY, ANKRD6, FARSB, SLC25A12, DDX6, IARS2, ESYT1, VDAC3, HUWE1, RABL3, RAP1B, RPS28, RSAD1, CSTB, CDC73, KRTCAP2, NDUFV2, NSDHL, XPNPEP3, ELOB, NUBP2, LSM3, GRB2, CNBP, TUBB6, PABPC4, SF3B1, RPS13, LRRC59, HK2, EIF4G2, EFTUD2, YWHAQ, PDHB, GC, HBA1, ABCF3, VAMP3, SART3, RPL7A, MPST, RPSA, ERH, FHL3, PLS3, CLPX, PYGL, GMPS, RPS11, NOMO2, MAP2K2, PMPCB, H4C1, UBE2O, RAB6A, HNRNPH1, CSDE1, CASP6, NOP9, HNRNPF, DHX30, KPNA7, ATXN10, AARS1, RPL37A, VTA1, SERPINC1, ELOC, AMD1, YWHAB, RPL13, RBM4, MAP1B, EXOSC6, GMDS, RPS27L, MRPL14, GINS1, PGAM1, MCM5, RAN, CTTN, COPRS, THBS1, KDM3A, RCC2, PPP1R7, RAB15, SSR1, MICALL1, TMED5, SEPTIN7, PRPF8, UQCC1, EIF4A1, CHP1, CLTC, ARL8B, HAT1, VTN, RBAK, AHSG, SUPT16H, DIAPH3, ATP5PB, HSPE1, HSPA8, WDR77, CNOT9, CHAF1B, PDCD6IP, ECI1, HNRNPD, IARS1, RNF113A, NT5DC2, ARF3, PDCL3, MTHFD1, NUCB1, RPL32, PSAT1, IPO7, EEF1E1, TIMELESS, PSMA5, IRF2BP1, ILF3, PRDX6, HLA-C, SEC61B, UQCRQ, ADRM1, PFN1, HSPA4L, GNAS, SPR, DUT, SMAD5, NDUFAB1, MON2, SCYL2, PTPMT1, RPS8, CANX, DCAF7, SRP68, DDX39B, COX11, XPO6, PPM1G, UCHL1, YBX1, EIF3I, POLD2, APLP1, SDF2L1, NDUFS1, GNPNAT1, APRT, SLC25A13, CALR, FDFT1, BPNT1, GDI2, RPS25, CSK, SCO2, ATP5F1B, CDKN2A, RPS5, GLB1, FLAD1, GNB1L, XPO4, TUBB2B, PSMD14, HNRNPK, MRPS17, MAIP1, EIF2B2, SSR4, CAB39, AFG2B, CAPZA1, HSPH1, RPL35, STIP1, RPL13A, TRAPPC5, PA2G4, IMMT, TPR, RAD23B, CYC1, FHL2, DARS1, CSNK2A2, SKIC3, RPS14, DRG1, TUBA1A, NDUFAF3, MRPS5, MANF, SEL1L, YME1L1, RALA, SERPINF2, STK39, ZNRD2, HNRNPM, PSMB5, HSPA5, EXOSC3, HADHB, G3BP1, MTARC1, EXOSC4, CNDP2, RUFY1, UBAC1, MTO1, SMARCAD1, PSMD6, STOML2, KPNA6, TUBAL3, PDXK, POLR2H, YBX3, TLK2, RPL17, ASMTL, OSBPL8, SEPTIN11, CDV3, FUBP1, USP7, FASTKD5, NAPA, USP15, UBE2I, PSMA3, PLAA, ADK, DYNLT1, RERG, SLC25A4, SYNCRIP, POLQ, HEBP2, AHCYL1, SND1, DNAJB6, SLC7A5, CYP51A1, ACTR2, SAE1, LYPLAL1, HDGF, CS, RANBP2, LARS2, PDCD2L, RPL35A, CYB5R3, DIS3, RIMOC1, RPS3A, SSR3, EEF1A1, ARF5, ELP3, API5, SLC16A1, AIFM1, STMN1, ATIC, RPL18A, VPS4A, USP14, HSPD1, NUCB2, DNAJC8, IDI1, ACADSB, SLC1A5, RPRD1A, RPL27A, IQGAP1, PPA1, PGM2, COMMD2, FIS1, HNRNPR, GSTO1, RHOC, LTA4H, KIF11, PSMD8, RPS27, EWSR1, ARMCX3, EIF2AK2, MCM7, ELAC2, RCN1, NDUFS7, EIF3K, TMEM97, NAA16, SUN2, MAP2K7, UCK2, TXN, RPS21, RRM2B, LAP3, UBE2M, DYNC1H1, ATL2, MAGED2, NASP, HINT1, PRDX4, OXA1L, SLC25A1, NME1, DNAJA1, GEMIN5, TRAP1, IST1, SF3B3, YWHAH, VDAC1, RAP2B, COA7, NDUFS2, KHDRBS1, VWA8, ECI2, OTUB1, SEC22B, SUB1, ZC3HAV1L, LYPLA1, VCP, RPL27, TIMM23, FABP5, DYNLL2, HPRT1, FAM50A, DFFA, IDH3G, PSMD12, UBE2S, TIMM13, PSMD11, HMGB2, IPO4, SARS1, PAFAH1B3, VPS29, ATP6V1C1, AARS2, BAG2, TKT, APEX1, PRKAR2A, EHD4, ABCF2, CIAO1, UFL1, RPL18, PRDX5, PRPS2, PRPSAP2, GFPT1, PABPC1, KHSRP, MTR, SLC25A6, GRSF1, DNAJC7, MRI1, USP5, UBE2K, NTPCR, SUCLA2, PBDC1, XPOT, FLNA, TUFM, TOMM70, PEPD, ABHD10, COQ8A, RPS10, TBCK, NANS, BAX, CFL1, TFB2M, RPN1, ZW10, HNRNPAB, NAA10, ACO2, PPP3CB, TYMS, NAMPT, ALDH1L2, RPL4, TMEM126A, AADAT, DSP, PDSS2, SPART, ALB, ARCN1, RUFY3, STX18, HDAC1, RPS16, PRDX3, PSMD4, NDUFC2-KCTD14, CCAR2, RFC4, ECH1, NSUN2, PPP4R3A, LTF, SCFD1, TBCD, NACA, IGBP1, CDK1, RFC5, EDRF1, YARS1, HSPBP1, DENR, PSMA7, SAR1A, SLC25A3, GNA13, SERPINH1, MAD2L1, C2CD4D, DHX9, EIF1, DNAJC10, ARF4, PRPF31, BLMH, NUP107, PKD1, EIF2S3, VDAC2, RPS15A, TPP1, SPTLC2, PDLIM1, KIF6, PABPN1, RPA1, LUC7L2, TRIP13, H1-10, DDX3X, HACL2, RPL23, SNRPD3, SPTAN1, TMPO, RIMBP2, RPL19, NCAPD2, PRRC1, TUBA4A, MICOS13, RHEB, MOCS3, CUL1, MIF, PSMC3, ANXA6, LARP4, EIF3J, PRKAR1A, POLR2C, UBE2N, UBQLN1, KPNA2, PPID, RAB2A, PDIA3, SFXN1, TPT1, TIMM17B, MAP2K1, FKBP1A, XRCC6, PFKFB3, OSGEP, CLINT1, CBS, DLAT, BRAT1, ACADM, STXBP3, STX17, AK2, AK6, A2M, ALDH18A1, RACK1, EIF4G1, LPCAT1, METTL13, TOMM22, VPS51, PCBP2, VAT1, FANCD2, NIPSNAP1, MAPK1, PPIA, CIRBP, UCHL3, NIPSNAP2, ACAP2, ARHGAP1, RPS26, SPTLC1, FKBP8, ATP5F1A, UBE3C, GART, SUCLG2, TSNAX, AP1M1, SGTA, SNX2, CAPRIN1, NT5C2, TBCA, RRM1, FARSA, RAB10, GPS1, NDUFV1, PSMC2, SEC16A, CPSF3, PLOD1, PSMA4, STK38, PARP1, MYL12B, MCM6, LSM14A, MCM3, CKB, TIMMDC1, SNRNP40, TF, ACTR10, GOT2, GPI, KIF5B, MAP4K5, TFRC, SSBP1, MAP2K4, NDRG1, PRMT5, PPP6R3, NME3, GTPBP3, PRPF19, PPA2, CDC37, CCT7, REEP6, NDUFA8, COMT, STRAP, VARS1, EIF1AX, ABHD14B, EMD, PIN4, DHX15, MAP3K7, QRICH1, NLRX1, CALU, EIF3H, PSMC1, RARS1, TIPRL, HAX1, NUDC, TAB1, CPNE3, PSMD10, BSG, PRMT1, SEC23A, PC, RAB7A, IDH3B, NDUFA9, CSNK1E, NDUFS8, IDH2, SF3A1, ACTA1, PLIN3, GNS, SET, MSH6, RTCA, CTNND1, ENTPD8, TRMT6, POLG2, HMGB1, SDF4, NCAPH, ANXA4, ACAT2, TNPO2, TRAPPC3, EGLN1, EEF1G, CBR1, P4HB, BCAP31, CTSD, ACTG1, MSN, ACTN4, GSTK1, NDUFS4, LMAN2, TNPO3, FHL1, NUP155, SRP72, STK26, SEC13, NDUFA13, NMD3, MYL6, RBX1, HYOU1, ITIH2, SRSF3, ATP6AP2, GNL3, MARS1, POTEE, PTMS, UBE2V2, PPP2CA, MEMO1, RBM26, PDHA1, SRR, RPS3, EPB41L2, POLR1C, TCERG1, SRM, HSPA1A, XPO5, ATP2A2, NAA15, TRIM21, ARL1, RPL26, COPS6, GLO1, DDB1, NDUFA6, ACTB, IVNS1ABP, RAD50, USO1, PYCR3, PGAM5, CYCS, NSFL1C, ENO1, DNM3, BIRC6, PCNA, UBA2, C3, PRXL2A, CSNK2A1, RPL29, HDHD5, RAB1B, HSD17B10, CIP2A, ETFA, PSMA1, MDN1, PLBD2, HSD17B11, GALK1, RPS29, DCP1A, CCT8, SURF4, CPSF6, PEF1, MRPS27, COX4I1, SNRPD2, COX5B, MCMBP, BCCIP, NOC4L, VPS35, EIF3A, SHMT2, NCSTN, SRPK1, ALDH7A1, HSP90AB1, HSD17B12, CAPNS1, TELO2, APMAP, THOC2, POLR3A, UBA1, ARF6, MOGS, SCAMP3, PDCD4, H3-3A, FAF2, BUB3, RPS7, CHAMP1, UBE2L5, DNAJB11, RPS6, RPL31, SNRPF, PYCR1, BLVRB, ESD, PSMD9, SLC25A5, RUVBL2, PMPCA, PPIL4, EIF5A, ANP32B, PAICS, IGF2BP2, BZW1, RPL22L1, SNRPA1, ECPAS, NCAPG, PSMD13, RBBP4, TRIM65, DAP3, TOMM40, RPL10A, RPL5, ABHD12, RSU1, NDUFA10, STK4, RPLP1, PAAF1, RPL12, PCMT1, EIF3L, HSPA4, CCT4, FTH1, UAP1, TMX1, OSBP, PSMD3, PTPN1, ACLY, ACBD3, ALDOA, SFPQ, COPS4, PSMB1, CSE1L, GOT1, VPS45, ACTR3, HSDL2, EIF3F, RANGAP1, HEATR3, PPP2R2A, COX5A, PRORP, POLDIP3, MATR3, QPCTL, BTF3, GDI1, COMMD3, GLUD1, TPM3, HADHA, CSTF2, DPCD, SRPRB, MTX1, NFS1, ILF2, KLC1, HNRNPA1, IPO11, CCDC6, RFC2, EIF2B1, DLD, TNPO1, DCTPP1, NPLOC4, CWF19L1, TIMM50, HACD3, HDLBP, PFN2, AP1B1, IDE, TMED10, TBC1D15, UFD1, C17orf75, RPL36AL, SOD1, PSME1, EIF6, EDC4, UMPS, PDIA4, SLC25A11, ATP5F1D, ADSL, SF3B2, UQCRC2, YWHAE, PRKDC, CNOT10, TES, PSME3, BYSL, USP9Y, ATP6V1A, SMC2, MYLK3, PUM1, FASN, DPM1, RTCB, ATP1B3, TSN, PIGK, VAPA, BAG3, ORC4, GMPPA, RPL9, RPL26L1, NKIRAS2, RHOT2, UQCRC1, PEX19, FKBP10, TBCB, ERP29, DDX5, RPS9, U2AF2, UBA3, MARCKS, RPL38, NAXE, NELFB, TAGLN2, SNX6, PDAP1, MSH2, PGLS, COPA, MED23, MTOR, EIF2S2, LOC102724023, PCK2, CTNNB1, TCP1, GNB1, ATP5MF, EIF4H, PDCD5, FUS, TUBB, LTV1, TTLL12, CDC123, MRPL12, LDHB, RDH11, CKAP5, GINS4, GAPVD1, XIAP, HK1, LONP1, PSMA2, TOR1AIP1, TXNDC5, XRCC5, TOR1AIP2, COQ8B, TUBB4A, ISYNA1, IMPDH2, DCTN2, RPL22, AGPAT1, MYH10, MCTS1, RBM10, DDX42, COPS2, CCT3, NDUFAF4, AAGAB, PAFAH1B2, RPL30, SNX5, GCN1, PLS1, EIF2B3, EIF4A3, CKMT1A, MTHFD2, SNRPD1, DNM2, SNRPA, CNP, TUBGCP2, LSM8, OSTC, EIF2S1, THOC3, PPP2R1A, OBI1, PFAS, RBMX, NONO, GAPDH, RPTOR, AGPS, PSMB6, PDCD6, RPL6, SDHB, ACSL3, ALDH1B1, GARS1, GBF1, SDHA, NDUFS3, MCM2, RAD51C, DCTN1, ALDH3A2, MAPK6, ECSIT, G3BP2, GTF2B, POLD3, PGM3, RPL21, NAP1L4, RNASEH2A, CAPZB, HNRNPA3, DARS2, ALDH2, DLST, RPL15, MRPS34, MOB2, PGK1, AKR7A2, MDH2, UCHL5, SMC1A, AAR2, SETX, TK1, NUDT5, MRPL19, PPIB, MRPS35, GLA, YWHAZ, YWHAG, ACAD9, ARMC6, HELLS, SFXN2, SSRP1, PHB1, RANBP6, YES1, FKBP5, FASTKD4, P4HA1, HDAC2, CHD1L, DDX39A, GCAT, SPIN1, SEC11A, EIF3C, STUB1, HSDL1, RETSAT, USP9X, COMMD4, CBX3, IGF2BP1, CDC42, PTCD1, PDIA6, CCDC47, PTBP2, MESD, DNPH1, DOCK7, RPS20, STK3, RPS19, ILDR1, ANXA2, MTAP, ASNS, EPRS1, RCC1, VBP1, IDH3A, TRAFD1, BPIFA3, TSFM, AHSA1, SRRT, NPM3, SEC31A, EIF4ENIF1, HTATSF1, ME2, SNTB2, MAP4, ZYX, FASTKD3, FKBP4, OXSR1, MRPS9, POLR2I, JARID2, BTAF1, CDK4, EIF3G, SUCLG1, WARS1, F2, PHGDH, PYCR2, PPAT, FANCI, TRMT61A, ARPC3, MT-CO2, PGM1, TLE1, DHRS4, MRPS22, RPLP0, HMBS, ERO1A, CCT2, RPL34, SLC3A2, KLHL5, ECHS1, RPL3, ERLIN2, SUGT1, DPYSL5, RDX, EIF3D, GLRX3, SEPTIN9, COPG1, COXFA4, RFC3, ATP5MG, CSRP2, PHB2, AK4, FAU, MCM4, IFT27, PSMB7, AGK, HARS1, IPO8, EARS2, UPF1, CLPB, ARHGDIA, G6PD, RPS24, PSMC4, H2AC20, HIKESHI, FKBP3, XPO7, MASTL, CHCHD3, ABCF1, VCL, STT3A, MAT2A, VPS53, PYGB, TIMM44, DTYMK, PPM1B, UBE2G1, NME2, OGA, PREB, SEC23B, IRS4, PRKACA, NDUFA5, ETFB, HADH, NUCLEOLIN, MT-ATP6, DNM1L, CAP1, NOB1, ARPC4, PEBP1, UBE2G2, RAVER1, PRKAB1, DDX21, SNRPB, PRKCSH, RIOK1, STK38L, GLS, ANP32A, CCNB2, RBBP7, HNRNPDL, DYNC1LI1, ERGIC1, PHF5A, POLDIP2, EIF3E, RAB1A, CNOT1, EIF4E, TMCO1, PCBP1, TMEM126B, GSTP1, GTF2I, CDK2, DNAJA2, ALDH9A1, TRMT10C, PRDX1, CPNE1, NAE1, TRAF2, XPO1, HSPB1, GEMIN4, SNRPE, RAB11A, BCS1L, KPNA3, EIF5, RIC8A, PSMC5, KARS1, RPS15, RBM12, NCKAP1, DNAJB1, ATP5F1C, SLIRP, HEATR6, SPINDOC, SAMHD1, ATP1A1, BZW2, AAMP, CA2, TUBB4B, EEF2, MPV17, PGRMC1, AIMP2, CRKL, GSPT1, PPP1CC, SNX4, GRWD1, MLLT11, PNP, COG2, RBFOX2, CUL3, MBNL1, TMEM109, MAPRE1, PSMA6, COPE, ANXA7, NUP205, PRIM1, DCAKD, CTPS1, SERBP1, PLOD2, TPI1, HNRNPH3, PITPNB, LRRC47, OGT, COPS5, COQ5, ALDOC
